Paper: PMC12007313
Source: Rummagene, which extracts columns of genes from supplementary tables. Genes are given as human symbols even where the study used another organism, and not in the table's order.

Column: 12964_2025_Article_2200.nxml-Table_1-Genes
Genes (5): CLU, FAM111A, MAP7, SKA1, GAPDH
